Paper: PMC11971790
Gene lists read by software from the paper's tables and supplementary files (Rummagene). Names were converted to human gene symbols, whatever the organism studied; row order is not kept.

Column: 12859_2025_6109_MOESM2_ESM.pdf-2-MSigDB
Genes (7): C2, C3, C4A, C5, C6, C7, FUT1
